Paper: PMC4322558
Gene lists read by software from the paper's tables and supplementary files (Rummagene). Names were converted to human gene symbols, whatever the organism studied; row order is not kept.

Column: 13058_2014_510_MOESM7_ESM.xls-B-Gene_Name
Genes (356): A1BG, ABCC2, ACE2, ACKR5, ACR, ADAM17, ADAM18, ADAM30, ADAMTS1, ADAMTS10, ADAMTS14, ADAMTS17, ADAMTS19, ADAMTS2, ADAMTS7, ADCY4, ADGRA2, ADGRB2, ADGRB3, ADGRE1, ADGRE3, ADRA1A, ADRB2, ADRB3, AGER, ALPG, ANG, APOF, ART1, ART5, ARVCF, ASAP1, AVPR1A, AVPR2, B3GNT4, BDKRB2, BPIFA1, BST1, BTLA, BTNL2, C1QA, C1QTNF5, C2, C5AR1, CACNA1B, CACNA1G, CADPS2, CALCA, CAPRIN1, CCKAR, CCL17, CCL25, CCN1, CCR1, CD163, CD19, CD24, CD248, CD79A, CDCP1, CDH16, CDH24, CDON, CEACAM7, CFHR5, CHIA, CHIT1, CHMP1B, CHRM3, CHRM4, CILP2, CLDN14, CLDN23, CLEC7A, CLTRN, CNTN4, CNTNAP4, COL6A2, COL9A3, CORT, CPXM1, CRB3, CRLF1, CSN3, CTNNA1, CX3CR1, CXCL16, CXCL6, CXCR4, CXCR6, DAB2, DAB2IP, DCBLD2, DCD, DEFB127, DEFB129, DEFB132, DGCR6, DSCAM, DSPP, DTNA, EBI3, ECE1, EDDM3B, EDNRB, EFNA4, EFNB3, ENOX2, ENPP5, EPPIN, F12, F2RL3, FADS3, FAM20C, FBN3, FBRS, FCN1, FFAR1, FGFBP1, FLOT2, FXYD6, FZD2, FZD3, GHSR, GJA3, GJC1, GNA14, GNAS, GNGT1, GPC1, GPR108, GPR161, GPR174, GPR35, GPR37L1, GPR39, GPR84, GPRC5B, GPRC5D, GRIN2C, GRIP2, GRK6, GRM5, GRP, HAPLN2, HAS3, HGFAC, HLA-DQB1, HLA-DQB2, HRH2, HSD17B2, HTR1A, HTR3A, HTR3B, HTR4, HTRA3, IFITM1, IFNK, IGDCC3, IL21, ITGAD, ITGAV, ITGB7, ITGB8, KCNA3, KCND2, KCNJ3, KCNJ5, KIR2DS3, KIR2DS4, KITLG, KLK10, KLKB1, LAIR1, LAMA2, LBP, LEAP2, LGALS1, LIF, LIM2, LMAN1L, LMLN, LOXL2, LPAR3, LPAR4, LTB4R2, LTBP3, LTF, LY6G6D, MARCKS, MC3R, MCAM, MEST, MFRP, MGP, MLN, MLNR, MMP11, MMP24, MMP25, MMP28, MMP8, MPZ, MR1, MS4A2, MST1, MTNR1B, MUC4, MUC7, MYH4, NAXE, NCR1, NCR3, NEXN, NMUR2, NODAL, NPTX1, NRG2, NRSN1, NT5E, NTN1, NTN3, NTSR2, NUDT1, NYX, OLFML3, OPN4, OR10C1, OR1J2, OR1N1, OR2A4, OR4N4, OR5I1, OR5V1, OR7A5, OR8B8, OXGR1, P2RY11, P2RY4, P2RY6, PARD3, PCDHA3, PCDHB13, PDCD1, PDCD1LG2, PDGFA, PGAP6, PGLYRP4, PKP3, PLA2G2F, PLAT, PLPP1, PLXDC1, PMEPA1, PNLIPRP1, POGLUT1, PRAP1, PRELP, PROCR, PRRG2, PRRG3, PSG4, PTPRA, PTPRM, PTPRN2, PYY, QRFPR, RASSF5, RBP4, RGMA, RHBG, RHCE, RIPK2, ROBO3, S1PR2, SAA1, SCARB2, SCT, SCUBE1, SDC1, SDF2, SECTM1, SEMA3A, SEMA3C, SEMA4G, SEMA6B, SERPINA10, SERPINB5, SERPINE1, SERPINF1, SERPINF2, SERPINH1, SERPINI1, SERPINI2, SGCA, SIGMAR1, SIRPB1, SIRPB2, SLAMF8, SLC1A3, SLC26A2, SLC2A11, SLC34A3, SLC5A1, SLC6A4, SLC7A7, SLCO1A2, SMOC2, SNN, SPOCK3, SPPL2B, SPRY4, SSTR3, SSTR5, STEAP4, STRC, STX8, STXBP3, STXBP5, SUCNR1, SUSD2, TAS1R2, TAS1R3, TAS2R41, TEX14, TFF1, TFR2, TJAP1, TJP2, TMC1, TMC2, TMEM14C, TMPRSS11D, TMPRSS9, TNFRSF13B, TNMD, TPSAB1, TRAT1, TREML1, TRHR, TRIB2, TRIB3, TRPM8, TUFT1, TYK2, UPK3B, VANGL2, VAV3, VN1R4, VNN1, VTCN1, VWA1, WFDC10A, WFDC12, WFDC6, WFDC8

Column: 13058_2014_510_MOESM7_ESM.xls-C-Unnamed_0; 13058_2014_510_MOESM11_ESM.xlsx-results_csv-Unnamed_0
Genes (46): ACE2, ACKR5, ADCY4, BDKRB2, BPIFA1, BST1, CD79A, COL9A3, CTNNA1, EFNA4, FITM1, FLOT2, FZD2, GPR39, HSD17B2, KCNJ5, LGALS1, LPAR3, LTBP3, MMP24, MMP28, NKAIN4, NPTX1, NTN1, NTN3, OXGR1, PARD3, PCDHB13, PDCD1, PLA2G2F, POGLUT1, PROCR, RHCE, RIPK2, ROBO3, SAA1, SCARB2, SEMA3C, SERPINH1, SIGMAR1, SLC6A4, SLC7A7, SNN, TMEM14C, TMEM9B, TUFT1

Column: 13058_2014_510_MOESM7_ESM.xls-D-Unnamed_0
Genes (38): ACE2, ACKR5, ADCY4, BDKRB2, BPIFA1, BST1, COL9A3, CTNNA1, EFNA4, FLOT2, FZD2, GPR39, HSD17B2, KCNJ5, LGALS1, LPAR3, MMP28, NKAIN4, NPTX1, NTN1, NTN3, OXGR1, PARD3, PCDHB13, PLA2G2F, PROCR, RHCE, RIPK2, SAA1, SCARB2, SERPINH1, SIGMAR1, SLC6A4, SLC7A7, SNN, TMEM14C, TMEM9B, TUFT1

Column: 13058_2014_510_MOESM7_ESM.xls-E-Gene_ID
Genes (132): A1BG, ABCC2, ACE2, ACKR5, ADAM18, ADAMTS17, ADCY4, ADGRB3, ADGRE3, ADRB2, APOF, ASAP1, AVPR2, BDKRB2, BPIFA1, BST1, C1QA, C2, CACNA1G, CCL25, CD163, CD79A, CDH24, CEACAM7, CHIA, CHID1, CHRM3, CILP2, CLDN23, CLEC7A, COL6A2, COL9A3, CORT, CSN3, CTNNA1, CX3CR1, CXCR6, DTNA, EFNA4, EIF5A, FADS3, FBN3, FITM1, FLOT2, FXYD6, FZD2, GABRR3, GHSR, GPR35, GPR39, GPR84, GRIP2, GRP, HLA-DQB1, HRH2, HSD17B2, HTR1A, HTR3A, IGDCC3, ITGAD, KCNA3, KCNJ5, KIR2DS4, KLK10, LAIR1, LBP, LGALS1, LIF, LOXL2, LPAR3, LTBP3, LTF, MC3R, MCM10, MGP, MLN, MMP24, MMP28, MPG, MPZ, MS4A2, MST1, MTNR1B, MYH4, NODAL, NPTX1, NTN1, NTN3, NYX, OPN4, OR10C1, OR2M2, OR4N4, OXGR1, PARD3, PCDHB13, PDCD1, PLA2G2F, POGLUT1, PRAP1, PROCR, RASSF5, RBP4, RHCE, RIPK2, ROBO3, RPL3, RPS20, RTP2, S1PR2, SAA1, SCARB2, SEMA3C, SERPINA10, SERPINF2, SERPINH1, SIGMAR1, SIRPB1, SLAMF8, SLC6A4, SLC7A7, SLCO1A2, SNN, TAS1R2, TAS1R3, TMEM14C, TNFRSF13B, TUBA1C, TUFT1, UPK3B, WFDC12, WFDC6

Column: 13058_2014_Article_510.pdf-10-FIT1
Genes (41): ACE2, ACKR5, ADCY4, BDKRB2, BPIFA1, BST1, CD79A, COL9A3, CTNNA1, EFNA4, FLOT2, FZD2, GPR39, HSD17B2, KCNJ5, LGALS1, LTBP3, MMP24, MMP28, NKAIN4, NPTX1, NTN1, NTN3, OXGR1, PARD3, PCDHB13, PDCD1, PLA2G2F, PROCR, RHCE, RIPK2, ROBO3, SAA1, SCARB2, SEMA3C, SERPINH1, SIGMAR1, SLC7A7, SNN, TMEM14C, TUFT1

Column: 13058_2014_Article_510.pdf-12-Gene
Genes (41): ACE2, ACKR5, ADCY4, BDKRB2, BPIFA1, BST1, CD79A, COL9A3, CTNNA1, FITM1, FLOT2, FZD2, GPR39, HSD17B2, KCNJ5, LGALS1, LPAR3, LTBP3, MMP24, MMP28, NKAIN4, NPTX1, NTN1, NTN3, OXGR1, PARD3, PCDHB13, PDCD1, PLA2G2F, POGLUT1, PROCR, RHCE, RIPK2, ROBO3, SAA1, SCARB2, SEMA3C, SERPINH1, SIGMAR1, SLC6A4, SNN
